Paper: PMC12548205
Source: Rummagene, which extracts columns of genes from supplementary tables. Genes are given as human symbols even where the study used another organism, and not in the table's order.

Column: 40364_2025_827_MOESM1_ESM.pdf-8-CASP1
Genes (37): NLRP6, MAPK11, NFKB1, PYCARD, IL36R, NLRC4, IL36B, TNF, TNFRSF1A, MAPK12, NLRP1, IL36A, IL33R, RIPK1, IL18R1, IL1RN, IL1B, TRAF6, IL36G, IL1RAP, IL1A, MAPK13, TNFRSF1B, NFKB2, RIPK3, IL1R1, IKBKB, IKBKG, NLRP3, CHUK, IRAK4, IRAK1, MAPK14, MLKL, MYD88, IL1R2, IRAK2
